Gene lists read by software from the paper's tables and supplementary files (Rummagene). Names were converted to human gene symbols, whatever the organism studied; row order is not kept.

Genes (794): RPS13 SPAG1 ATP8A2 KIFAP3 CTNND2 OR5AP2 SGK1 BLVRB IRX3 WNT2 ABHD17C CCL24 ADPRH UFSP1 C6orf120 PSMA5 RNF123 ALLC ALOX15B TMEM65 CHRNA9 MEGF11 GABRR2 CNTNAP2 CCDC34 CZIB DUSP16 KIF1A LHFPL4 CELSR3 LRP1 SLC12A9 CNTN4 POTEA RBM19 TNXB PRRT1 CBLL1 RPS14 OR5M3 RAI14 ADAM8 MAP2K6 CARD10 CCDC30 MOCOS SLC24A4 ZNF677 ATXN10 LDB2 IGF1R PLB1 SFN ACVR1C UCKL1 CCHCR1 IZUMO1 MEIOC NALCN MAT2A LHX5 MC2R GPR27 CEMIP SLC2A12 PLEKHA5 CNGB3 UTS2R SHISA3 FAM13A PRKG1 SVIL CCBE1 OTOG MTHFD2 ARID1A SYT6 UAP1 ITGA8 NKX2-5 VAV2 DMAC2L AFMID BRF1 CNOT4 NRBF2 CDH13 CLNK OR51S1 ALOX5AP CLMN SYTL4 LRMDA KCNA2 BMP1 PDE4D PHF10 SQSTM1 AKAP13 MEIS2 ANKRD50 KIAA0319 PCLAF GFRA1 CEP85 GPS1 COL6A3 SNRNP27 SMAD6 KCNH7 DZIP1L C1orf87 CABCOCO1 SYN3 TAPT1 ERH HSPA1B KAT2B MGMT MICU2 MIDEAS UBE2J1 KRT5 ZNF608 NPPA CYP19A1 OR5M9 MLANA DEXI GJB7 SF3B4 PURG ST3GAL1 GRM7 FAM20B TNS2 ETV1 RFNG DTNB CPT2 ADARB2 KMT2A GGT5 MCM10 ACHE TSPAN12 RYR2 CDH1 HPF1 AGMO PSORS1C1 SYPL2 RPL22L1 POLR2A GRK4 MED8 VAMP3 TAF3 PCDH7 GPN2 NPPB CCDC3 CCND2 KRT7 DGKH ABCC8 HHLA2 KDM4C RND1 RBPMS2 FLCN SLC30A8 ZNF292 SPTLC2 TMEM239 MTERF2 NKAIN3 BPIFB4 SLC39A9 ZNF654 C3orf38 AGXT PSORS1C2 OR8J1 ABR CATSPERE SLC35G2 ASTN2 PCOLCE2 BRD3 FBXO11 PIK3C2A POLR2K IFT57 PPFIBP1 NARF JMJD1C CELA3A DHDH PDZD2 ZFHX3 TSC1 ZPLD1 GMDS KANK1 MRM2 SPSB4 SPRYD4 SDCCAG8 RASIP1 SORBS2 DPP10 KIFC3 AEBP2 OR8J3 NUDC EGFR STAG1 RARB GRXCR1 DMXL2 AK9 PRR5 ELAPOR1 RBMS2 CDK18 BAX ATF6B CYBC1 SNCA BPIFA3 BLOC1S5 SLC17A8 PGAP4 ING3 OR9K2 TTLL5 SPACA9 GGH COL24A1 PDS5B HLA-C EXOSC9 KCND3 XYLT1 CYRIA LRRC8D MAPKAPK3 SH2D4A TTC36 BLCAP ARL13A BRINP2 GLB1L2 CCDC70 RAP1GAP BNIPL SGSM2 SLC30A4 LPP CLSTN2 H1-0 CAPRIN1 OR8H1 FABP6 HHAT CISH AKT3 DNAJC17 TNS1 C17orf67 COL4A4 HK1 NCALD SZT2 CDH12 DMAC2 ADGB ZNF273 MTMR11 NFAT5 CETN2 HMGA2 ZNF185 PRUNE1 C6orf62 SLC39A6 NID2 PLEKHM3 PER3 FOLR3 BMF KCTD16 LIPA DISP1 LTBP2 CTNNA2 AVPR1B NLRP5 EHHADH RASSF2 FTL PCED1B TBC1D16 DISC1 CCDC43 STON1-GTF2A1L KATNB1 GRIN3A PATJ TMEM245 KNCN CACNA1I MOB3B LGR4 PIGK MAD1L1 KNG1 HEXD RASA3 SLC16A12 ENPP1 ZNF354B TLR7 AK5 BIK LPO PDE4B PIGV TAF1B ATP8A1 CHRNB1 KRT78 PTPRD BTG4 U2AF1 PDILT MAGOH GCAT GLRA3 DPP4 IL1RAPL2 SHROOM4 FIG4 PLIN2 BCL2 GNAL SLIT1 PPP4C TLE1 CHRNA7 ANKS1B CSRNP1 ZGRF1 NKX6-2 CHST12 NT5DC3 TMEM89 RNF139 GPC5 MST1 SP100 S100A8 ZNF454 GYS1 BRD7 PPP2R3C ABCA13 SRRT BRCA2 FHIT CACNA1D TIMP3 MUC13 SNTN ZBTB4 ZDHHC14 FSHR LTBP1 APBB2 PAGE1 CUL4A PRKAR1A FRAS1 SLC2A2 TMEM25 IFT54 SNX29 LEF1 CCDC27 IFT46 CRHR2 TPD52 GRHL1 VAV3 DGKE UST CALU SMIM21 BPGM RORA ARID1B ZDHHC18 UBR3 CLEC16A ADGRB2 TOR3A TRMT6 CTXN3 UTP25 ZNF835 FUT1 PEX2 CREBL2 FGF11 TMEM263 MCM8 TSPAN9 TESC GDA STYK1 SPRYD3 L2HGDH TRHDE BPIFB2 RETREG1 MMP26 GMPPB TANC1 KIAA2013 LAMB3 VCPKMT CMIP DLG2 ADAM19 WDR86 SNX8 HELT GALNT3 OGFOD3 GPATCH3 NID1 TNFSF9 NAPA RGS3 CGN C3orf70 PPP3R2 MTSS1 RPS6KA2 FAM177A1 DXO UHMK1 LMO3 SGO1 RIPOR2 XIRP1 CRKL AQP6 KCNJ6 KCMF1 OR8U1 NDNF PRSS37 RCOR1 ADAMTS17 DDX60L ITK APEH GGCX ABTB2 CCDC102B NELFE ATP4A CNIH3 ITGAE DOCK3 BBX THSD4 NRG1 CGGBP1 ZMIZ1 C3orf62 IGFBP6 CA4 DCHS1 EPS8L3 OR5T1 ERC1 DSEL B3GLCT RIMS4 TMEM50B C15orf62 SOX17 DCSTAMP DEFB129 CAPN5 B3GAT1 KCNIP4 AOAH SULT1C4 KCNB2 PRH2 VRTN SUN5 ANO4 SP140L ERG28 ATP6V0E1 NFIL3 TATDN1 SOS2 KCNK10 BCL9 BSN NTNG2 ARID5B DNAH17 ACOT13 NR0B2 TTLL7 NPAS3 HYI RFXAP MTHFD1L DIRAS2 SCAF8 DMBT1 BRINP1 NALF1 DGKB TMEM147 VGLL4 LRP8 KLF5 CELF2 SORT1 PPP2R3A ZNF302 EPN2 MCAT CIROZ GPR153 MYT1 HYCC1 PHLDB1 MYBPC1 RGS7 EIF4E3 TEX19 RNF20 RACGAP1 BNIP1 MSRA PVR PLA2G6 BAZ1A PWWP3B COL14A1 NSDHL AMIGO3 IP6K1 CAMKMT ITSN1 CYP24A1 JADE1 POLR3B OR5AR1 VAMP5 PABPC3 SERPINA5 RNF157 LARP7 AKIRIN2 KLHL22 MICA PSPC1 PLA1A CUBN NFIB SYNE1 CHD9 PTCHD1 RAP1A TMC1 REPS2 CPNE8 TFG NAV2 NNAT GALNT10 CABIN1 ZBTB12 ARHGAP15 LRIT1 TRIP6 FTO QTGAL MYBPHL FBXO43 UBE2D4 UMAD1 CTNNBIP1 SPOCK3 HOATZ SMIM43 TMEM86A NQO1 TMEM102 MRPS28 SLC8A2 LRIT2 SLC60A1 FBXO16 NAA16 LOC441239 CDHR4 CEP170 TRMT10B NEK6 DNAH9 PROK2 PLG TFF3 OR5T3 SLC23A2 ELF5 GRIN2D AFAP1L2 CREBRF BDNF C1orf56 PEX7 MAFF CDSN ABL2 ACOX3 SDK1 FABP7 KCNJ1 PRR5L TXNDC11 ARHGAP22 ARCN1 SCIN SNX19 SDC3 MPO SLC4A5 SLC25A21 OR8K1 TMEM11 TCP11L2 NME9 KDF1 KPTN EXO1 AHNAK GOLT1A DMBX1 CARMIL1 GCHFR VEPH1 TNNI1 IL20RB INKA1 SERPINB9 PMFBP1 UBE2K LRRC30 BPIFB6 PHB1 IGSF23 NDUFS4 CGNL1 NDRG4 SLC18A3 RGS22 BPIFB3 OR13H1 WWOX REG3G FRMD4A HSPG2 MSH6 SORBS1 SH3PXD2A NCK1 UBA7 LZTS2 SEPHS1 EIF5A2 CENPM PHYHIPL NDUFB9 VN1R2 NCMAP LHCGR COPS3 MICU1 ATL2 ZNF609 CLCN6 GCNT2 ATXN7L2 SLC2A14 ECM2 MCUR1 CDON SFMBT2 VAMP8 MAMSTR CYP26B1 MAPK8 GVQW3 ADGRG7 N4BP2L1 TYW2 HADH SMPDL3A ADSS2 BCAT1 PTPRM ELP2 GMCL1 FGF21 FAM185A AMPH LRGUK BTBD6 GMFG SLIT3 ZDHHC20 RNF150 FAM171A1 WDSUB1 HAPLN1 AGTPBP1 GLCCI1 JAM3 SYNDIG1L PCCB TANGO6 CADM2 MSL2 CLCN3 BCL11A ALDOA EIF4E SKIC2 RIN2 GLS2 OR5M8 CHST8 CYP4B1 ARMC8 USP10 ZNF683 SLC35F5 METTL5 TDP2 FAM20A ZNF652 ATP8B4 PIMREG TRIP4 CDHR1 SUSD2 HGFAC FBLN1 NAT10 PRCP PCSK6 DCP1B BPIFA1 COL3A1 DHRS2 ZFP2 YIPF5 TLL1 WHR1 ACSBG2 PRND GSN TRPV1 MAB21L4 ZNF282 CASS4 SERPINA4 SPINK5 SGCZ TRAIP AFF1
Column: gbb0013-0663-SD6.xls-gF_853_IPA_Ready_genes_S12-ENSEMBL_ID
Caption: Ingenuity Pathway Analysis results

Genes (786): RPS6KA2 EIF4E3 DEFB129 ATXN10 CHST12 HLA-C AFF1 CCL24 KCNK10 HYCC1 HHLA2 LIPA NPAS3 QTGAL PLEKHA5 KCNIP4 DISC1 MTHFD1L TMEM86A CAPRIN1 GCAT PHYHIPL SLC2A12 CNTN4 TANGO6 SLC60A1 ATL2 GNAL ARMC8 SYN3 FABP7 LTBP1 ANO4 CBLL1 DMAC2 ACVR1C ACOT13 PDS5B BCL11A PRND SPINK5 HGFAC KCNH7 AGTPBP1 CARMIL1 FAM20B SNRNP27 PLA2G6 RPS14 CTNNBIP1 RBM19 DCP1B HHAT DLG2 SQSTM1 ADSS2 ZDHHC18 KLF5 WDR86 REG3G FBLN1 PIK3C2A NME9 CABCOCO1 AFAP1L2 JMJD1C LTBP2 NELFE NAT10 PMS2 CELSR3 SLC18A3 N4BP2L1 TBC1D16 PRCP NKAIN3 TXNDC11 SFMBT2 MICU2 C3orf62 ACSBG2 RACGAP1 AK5 ARID1A B3GAT1 SMIM43 PPFIBP1 SLC12A9 HELT PRSS37 SZT2 KIAA2013 CATSPERE H1-0 BPIFB6 MYBPHL ATP4A MCUR1 IGSF23 LEF1 ARL13A MSH6 APBB2 TMEM50B CCDC30 NCMAP OR51S1 TRIP6 ZFP2 ZNF609 FBXO11 TLL1 SNX29 CDH1 BCAT1 SCAF8 UTP25 MAMSTR SVIL BNIPL SNTN CHN2 ARID5B TRMT6 PRKAR1A ZMIZ1 TIMP3 LRRC30 TNNI1 DIRAS2 UBE2K SYNE1 PVR SDCCAG8 TRMT10B ADAM8 CRKL KDM4C BMF PCDH7 GDA NPPB RARB ADGRG7 BCL2 TDP2 RFXAP CNTNAP2 CCDC34 TTLL7 SLC30A8 SNX8 SGSM2 DMBX1 LAMB3 GMDS GGCX NRBF2 MEIS2 PIMREG SDC3 IRX3 MGMT TRHDE NAA16 SLC35F5 FSHR PABPC3 PDZD2 TSPAN9 ZNF354B TNS1 TRPV1 CFB EIF4E DISP1 DTNB ADGRB2 VN1R2 ANKS1B PGAP4 WNT2 NDNF TSC1 CCDC27 ELF5 OR8K1 SLC25A21 BNIP1 DPP4 FGF21 ABHD17C KIF1A LRIT2 PCCB B3GLCT CAPN5 SYT6 LPP TATDN1 GPR27 KCNJ6 YIPF5 CTNNA2 ZNF652 EIF5A2 SPAG1 ATXN7L2 SPRYD3 BLVRB PCLAF TMEM89 AOAH SKIC2 TAF1B MTMR11 RFNG RCOR1 NR0B2 SPRYD4 HEXD KCNB2 SOX17 LHCGR SLIT3 LARP7 BPIFA1 SMAD6 SLC39A9 XYLT1 VAV3 BPGM GPC5 ZFHX3 ABR OTOG BPIFB4 SLC39A6 CREBL2 ALDOA GJB7 SEPHS1 OR8J3 FUT1 ZBTB4 ERH FRRS1L CHD9 BIK ALOX15B CYRIA PAGE1 PPP3R2 EXOSC9 CAMKMT MSRA SMIM21 UBA7 MUC13 DSEL WWOX THSD4 SOS2 TAS2R14 TNS2 SH2D4A C2 ZNF835 VGLL4 PCSK6 MAD1L1 SNCA SERPINA5 RND1 AMPH SF3B4 CCBE1 LPO ELAPOR1 ITSN1 FOLR3 NALF1 CEMIP TSPAN12 KPTN OR8U3 CYP24A1 GRIN2D GLS2 ZDHHC20 RGS22 PTPRM PPP2R3A BPIFB2 MLANA SRRT PMFBP1 FAM13A BMP1 CALU CRHR2 SERPINA4 PHB1 ZNF185 VCPKMT MAFF BDNF SLC4A5 DOCK3 PPP2R3C BAZ1A SPSB4 SLC35G2 TMEM147 LRGUK PDE4D DGKE ACOX3 RGS3 HK1 BRINP2 PURG RPS13 IFT54 RNF123 EPN2 FLCN RAP1GAP PLA1A METTL5 REPS2 BLOC1S5 GPN2 ZNF488 VAMP8 BAX GLCCI1 ATP8A1 GFRA1 PLEKHM3 C3orf70 CENPM AK9 PRR5 TANC1 MRM2 SLC2A2 RPL22L1 RIPOR2 BRCA2 HOATZ GOLT1A MEGF11 CETN2 LRP8 FGF11 COL14A1 TMEM11 KRT78 RASIP1 GMFG PROK2 RBMS2 MAP2K6 SMPDL3A ARID1B ASTN2 SGCZ RASA3 GLB1L2 GGH NUDC ERG28 SLC2A14 FABP6 OR5AR1 BCL9 OGFOD3 CHRNA9 AFMID MAPK8 DGKH CCDC43 CYBC1 ABCA13 BRD3 CA4 IGFBP6 LDB2 CDH12 CLMN KRT7 NID1 POLR2A GLRA3 PIGK GRXCR1 CDK18 C6orf62 CHST8 CREBRF PSPC1 MICA SGK1 STYK1 TYW2 NFAT5 MAT2A SORBS2 IL1RAPL2 AEBP2 GPATCH3 KAT2B COL3A1 CGGBP1 CARD10 GRK4 SNX19 KNCN PDE4B ADPRH JADE1 CDON ATP6V0E1 CLCN3 ERC1 CDSN CNGB3 SYNDIG1L FAM185A ARCN1 MTSS1 DMXL2 COL24A1 NID2 MCAT STON1-GTF2A1L UBE2D4 RNF150 AKT3 GMPPB INKA1 DCSTAMP TMEM65 TMEM239 DCHS1 CTXN3 HAPLN1 CLCN6 SDK1 NCK1 KCTD16 AKIRIN2 TRAIP MYT1 PHF10 TNFSF9 LHX5 TCP11L2 NDUFB9 ALOX5AP OR8H1 GPS1 ENPP1 WHR1 PRRT1 RYR2 GABRR2 CMIP NDUFS4 ABL2 KIFAP3 ZNF683 UHMK1 ADAM19 CNOT4 DGKB NDRG4 SORT1 RNF139 BTG4 OR8J1 CCHCR1 ZNF654 BPIFA3 ACHE CGN CABIN1 ZGRF1 OR8K3 ZNF677 PDILT RNF20 SGO1 RGS7 NALCN NCALD VAMP5 CACNA1D POLR2K U2AF1 GCNT2 RBPMS2 CELA3A SH3PXD2A LRIT1 KCNA2 PPP4C LHFPL4 OR5T3 OR5M9 NAV2 LGR4 PSORS1C2 IGF1R MSL2 TFG SLC23A2 DPP10 IL20RB ZBTB12 GYS1 DNAJC17 UST TAPT1 TFF3 JAM3 IFT46 CHRNB1 SHROOM4 CCDC70 FAM20A AVPR1B NNAT PLG MYBPC1 GALNT3 FRAS1 MAB21L4 MC2R SCIN AQP6 SERPINB9 UBR3 TMEM25 BPIFB3 C1orf56 RETREG1 CNIH3 MTHFD2 ZNF273 SP100 COL4A4 NT5DC3 CEP170 NTNG2 CASS4 MPO GRHL1 NFIB FHIT ETV1 ITGA8 MOB3B UTS2R DMBT1 TNXB NARF BRD7 VRTN ELP2 OR13H1 SUSD2 TPD52 POLR3B CDH13 CEP85 NATD1 VAV2 LRRC8D SORBS1 CYP19A1 IZUMO1 NPPA CPT2 L2HGDH ZNF292 EHHADH BLCAP SYPL2 SUN5 NLRP5 TESC ALLC SPACA9 NQO1 TMEM102 CUBN EGFR CZIB CUL4A FIG4 ZDHHC14 SPTLC2 RIN2 GALNT10 ABTB2 ARHGAP22 RIMS4 ATP8A2 KNG1 SLC24A4 DHRS2 TLE1 PRUNE1 ADAMTS17 SLC17A8 RASSF5 STAG1 KIFC3 FRMD4A COPS3 CLSTN2 MICU1 ZNF282 WDSUB1 AKAP13 CACNA1I KATNB1 OR5M8 LZTS2 NFIL3 BSN DEXI BTBD6 C17orf67 PHLDB1 HADH PSMA5 C3orf38 DNAH17 KANK1 CPNE8 KRT5 FAM177A1 PATJ TOR3A UFSP1 SFN KLHL22 CLNK CSRNP1 PTPRD MIDEAS HPF1 TRIP4 MTERF2 ARHGAP15 ABCC8 MAPKAPK3 IFT57 CCDC102B PLIN2 GGT5 CYP4B1 S100A8 VEPH1 PRKG1 ING3 C1orf87 LMO3 POTEA OR5AP2 HSPG2 GRM7 USP10 PWWP3B RASSF2 CDHR1 CADM2 OR9K2 TTLL5 NKX2-5 TMEM263 TEX19 MAGOH COL6A3 APEH C6orf120 CDHR4 RNF157 RORA KIAA0319 CTNND2 SLC8A2 CGNL1 LOC441239 BBX SLC16A12 OR8U1 CHRNA7 PCED1B MMP26 CIROZ CCDC3 DMAC2L CELF2 CCND2 FBXO43 ATF6B SPOCK3 FBXO16 TTC36 ADARB2 ZNF608 SYTL4 KCMF1 OR5M3 EPS8L3 IKBKE XIRP1 C15orf62 N4BP2L2 CLEC16A DNAH9 LRMDA NSDHL KMT2A ZNF302 FTO VAMP3 UAP1 FAM171A1 PIGV MCM8 DZIP1L DDX60L ZNF454 ZPLD1 ST3GAL1 AHNAK PER3 TMC1 NEK6 FTL KCNJ1 GMCL1 ADGB ITGAE GRIN3A GPR153 PSORS1C1 DHDH AGMO GSN UCKL1 CISH PRR5L RAI14 UBE2J1 PTCHD1 NKX6-2 DUSP16 KCND3 RAP1A GTF2I SLIT1 AMIGO3 GCHFR ANKRD50 SULT1C4 HYI IP6K1 ITK MOCOS TMEM245 SHISA3 AGXT CYP26B1 MEIOC OR5T1 KDF1 TLR7 HMGA2 DXO ATP8B4
Column: gbb0013-0663-SD6.xls-gF_853_IPA_Ready_genes_S12-Gene_Symbol
Caption: Ingenuity Pathway Analysis results

Genes (826): UBQLN1 CHIA SETDB1 SYNGR1 FER PEA15 DPT AVPR1B HFM1 ST7 SGK3 FLVCR2 TCF12 CCDC43 FAM111A ADCY8 LAT KCNB2 WDR90 CASQ1 GYPC FAN1 TFDP2 PARP14 PNPLA5 LY6G6F MRTFB OR8H2 NLGN1 USP12 RMP64 SLMAP FBXO27 CTTN GSDME OR10A5 CCDC69 EPCIP F10 FGGY LRRC19 PXK STK39 FHDC1 AFAP1L1 DSTYK KRT10 DSE CLIC1 HLA-DRA AK9 MCF2L2 ST8SIA6 SORCS2 PANK1 MTAP CLEC3A KIAA1671 PRDM5 SNX18 IL17B HACE1 COL24A1 SLC7A10 FCHSD2 B3GNT6 SLF1 LY6G6C MED13L CRTC3 KRTAP27-1 FSTL5 MICAL1 SLC35A1 SLC35H1 ACAA1 OR8J3 CCT6B ADCY5 MYO1D SLC31A2 DDAH2 MMP25 ANKRD11 SAR1A MN1 ARRDC2 ZIC1 NOA1 TMEM44 SLC4A3 CPA4 KCP ADAMTS17 ZNF880 NALCN NRG1 ALLC ZNF473 GABRD ZNF862 L3HYPDH USH2A MBP FKBP15 CCSER1 ARHGEF1 RGS17 ANKRD27 LCK KIF26B CSRNP3 TTLL3 CADM2 EHMT2 ADARB2 TNXB OR10A2 ZNF254 TMPRSS15 ABCC4 CEP43 GJB7 CAPN6 TNFRSF10B CPNE4 RHBDL1 IL31RA CCDC149 MUC6 PLXNA2 ABR PGR RPP14 CAPN5 MEGF10 LSM6 INSYN2B DCAF8 RHOC TYSND1 ALDH7A1 HEXIM1 SYNJ1 CHD2 SLC49A4 PPARD ADAMTS2 FRMD4A MAMSTR SPATA31D3 SLC6A6 KRT15 GABRG2 ANAPC4 PAX9 GOLM1 CAB39L RUFY3 PTPN13 KHDRBS3 TPO ZNF485 FRMD6 MTOR GPR50 OR52B6 SSR1 PCNX2 CPAMD8 FOS PTDSS1 ICA1 ASB10 OR4K13 ERBB4 KRTAP26-1 OTOGL CCNH CAPZA1 MORN3 OR5J2 GSDMB GSDMA CD200R1L DDX6 ZNF292 HSPBAP1 WWTR1 LILRB2 CEACAM3 GIPC3 MME ADTRP OR2D2 ZNF365 CCDC148 EXT1 MOV10 SPNS1 AIFM2 HSPA1B TRPV4 CERS3 GNG7 ART1 LHFPL4 KIAA1217 ATXN2 ZMIZ1 KIF13B CHSY3 KRI1 MRPL35 OR5F1 GLI3 IL1RAPL1 XYLT1 ALPL DCC SACS OR10A4 HTR4 AHRR USP37 HDAC4 KRTAP10-2 TMEM268 TEP1 SHISA3 HIVEP1 EYA1 WDR27 PRICKLE2 DYNC1I1 TRAPPC10 CLEC17A EPB41L4B OR4K14 SLC4A10 VPS4B ZIC4 PIK3C2A PDGFC ASB5 SNAPC3 TMEM132B C16orf90 CNTN5 SNX6 SLC25A21 FAM135B ZBTB24 FAM110D BBS9 MUC16 KRT19 LTBP1 BSPRY SHC4 NR0B2 DUSP16 DNAH5 DNMBP DNAH17 PTPRM HCFC1R1 TRIM68 SLC2A14 ARHGAP6 CLSTN2 OR8H3 MPC2 UBLCP1 AGPAT1 LRRC75A SMARCA4 SLC12A1 ANK3 DXO TMEM200C GABRR2 SHISA6 KRTAP13-2 RPGRIP1 NBAS RHOT2 STOM GLIS1 RFFL ITGAM SV2B MEIOC TRPV2 WRN MAP2 CLPTM1 MYOF GPM6A PPIL6 EPHB1 TTC5 GGTLC1 ANK2 IFNGR2 OR4L1 ITSN1 PMM2 THSD7A CDH13 SBNO2 ATP1B3 PTPRT TMEM38A FBXL7 RPTOR WNT2B VPS50 GPC6 FPR1 GPRIN3 TOX CFAP43 ZFHX3 TSPEAR ZNF491 ATP8B4 CNR1 LAMB1 MRO SMIM7 SLC35F3 KIF12 HEXIM2 TSPAN9 DCLK2 KDM4C STUB1 CPA2 RNPEP SCN3B SPATA31D1 KCNMA1 EPHB2 MAGI1 SMIM8 DNAJC5B NEK6 TCERG1L ZNF677 C2CD4B PPP2R2C LRRTM4 MCF2L CYP4F2 THOC6 PLEKHS1 LIN28A ABHD6 LSR UAP1 WDPCP SLC34A2 L3MBTL4 IL12B ZBBX RNF150 NLRP12 GPX4 BBS10 UGT1A6 MUC15 NEU4 SLC9D1 RTN1 COG3 TMCC2 SLC35F1 TMEM239 STAC ZNF155 CCDC12 G2E3 LRBA SGCG DBF4B GRIN2A CD93 KLF7 BMF STMN2 ATP8A1 PARVB TMEM50B CNOT4 UBTD1 TSBP1 COG2 CD19 TRPM1 ORMDL3 DSCAM FHIT ARHGAP15 SH2D6 WWC1 SIM2 RBBP9 SH2B3 RALGPS1 OPN4 NMUR1 COL9A1 FAM222A CDH4 SLC6A11 ZFPM2 AKIRIN2 TRIM6 ERH RASGEF1C KCTD8 GRIP2 RORA BMPR1B GTPBP8 POLR2B FPR2 SLC22A5 PLCD3 DLG2 THSD7B NLN SSPN GABRG1 DOCK2 OTUD7A GRSF1 SUMF1 LRRC74B CCDC91 F2R EPHA3 IL20 FIG4 CACNG3 HBG2 GXYLT2 DNAH7 BICDL2 OR8K1 DNASE1 EPB41 ZAP70 PHACTR2 LHFPL3 ST6GAL1 PLCG2 MYO7B CIDEC UBE2T ANK1 RECK PJA2 PLAC1 OR5AS1 PRSS3 CNTN4 SLIT2 PRKCA TSHR OR5T3 KRTAP10-3 PLAC8 CRYBG2 OR5T2 LMF1 KCNT2 TRIM51 SAMD9L IFT70B GPR176 TBC1D10A PAX7 ZCCHC4 TEAD1 DROSHA RUVBL1 CDKN2D ZNF284 RPS19 MLLT3 C6orf163 GRAMD1B C5orf22 ALCAM PRL PDIA5 CYP2E1 LILRB3 DYNC2H1 OOSP2 CTSC RIT2 ZNF383 APOBEC1 MUC5B HTR1E OR6A2 CNTNAP5 LINGO2 ZNF664 CCNG1 IMMT HDHD3 PARD6G RABEP2 TNFRSF8 RCN2 SEMA3A MYO1E SRSF10 BTNL2 CSMD2 WDR47 GOLPH3L IFNW1 PTCD3 DNAJC28 FTO TRIM23 KCNE1 ANKS1B PDE8B NELFE SLC6A5 RYR3 GNG12 ZNF440 VWA7 MTMR10 RPE65 GPR161 SSX2IP RGS9 LRRC7 ATP2A1 OR8U1 VIL1 FAXDC2 HEPACAM2 NFASC SLC39A9 KRT20 SCAPER SYTL2 OR8I2 ATP2B2 STOX2 IDNK PRKCQ CXCL13 VENTX ATP13A4 SKIC8 PDE4D UROC1 VRTN INPP5A OR51E1 NKX6-2 HMSD SCFD2 PRRT1 SOX11 MSH5 MKNK1 TMTC2 DCAF6 LIPF FGF14 ERFE FBXO2 KCNIP1 STC2 MYO7A FAR2 ZBTB12 DRD5 CD164 ANXA7 ANXA9 ATXN7L1 CLDN8 CTDSP1 CD52 HS3ST2 ERICH6B AFF3 MRPS28 LRRC4B FAM187B TNS3 BLVRB TSPAN5 COBL OR5W2 OR8H1 VPS13D OSBPL8 TPD52 WWC3 PDHB STK32B CSF3 PEBP4 SLC22A4 TTC39B SLC7A5 GPR135 DPP6 RARS2 MALT1 JMJD8 ARHGEF10 ZNF83 PCYOX1L PTPRG PCDH15 FLT4 SYN3 MPRIP TGFA SLC26A4 WWOX ITM2A DAB1 GGT5 MPP3 PAG1 CCDC175 LANCL2 NHLH1 OR51D1 GLT6D1 MPIG6B CDKAL1 DOCK4 ABCA12 KMT2A MOB1B SLIT1 RASIP1 ACSL1 LIX1 SMPD2 ADGRA1 AGPS AP1M2 KCNC2 NYAP2 ADGRF4 FSTL4 ST8SIA4 SUPT16H KNDC1 SCFD1 ACBD4 ABTB2 SKIC2 UBXN11 COMT ATP6V0E2 RPS14 PLD1 RAC2 CORO1C STXBP6 COL19A1 B4GALNT4 POLE3 ERC1 SLCO1B3 NEDD9 EML2 CST4 SSBP2 ALAD DMRTC2 PLXND1 MACROD2 LRRC30 NIN FAM78B PNRC2 CERS2 KLHL36 LRRC32 LDB3 GRIP1 GRM7 EFCAB8 OR5I1 LRP1B CCT5 CAPG FGF21 ZC3H6 HK2 VANGL2 TNRC6A PDE10A TMEM132D KRT28 ADCY10 CD79A ASXL2 KRT12 NFYB ZDHHC17 C1orf162 METTL22 MAPRE1 TNFRSF12A CAPN13 ANKRD2 SERPINB2 CLIC5 ZNF608 PSD3 CDK8 TLCD5 C6orf118 REEP1 COL27A1 LRTM1 RBMX DCUN1D2 OR5T1 CHST13 ORC3 HMGB4 WHR1 ANGPTL2 HIPK2 KCTD1 GREB1 KRT27 PSIP1 ATG4C IMPG1 ARHGAP28 ITM2C TIMM17A CCBE1 LRRN3 GFRA1 OR8J1 VRK3 SYNJ2 ARHGEF12 AGL WSCD1 POU3F1 LGR6 PPP1R9B C2CD4C ST7L PTHLH ADNP2 FBXO6 POLR1A JKAMP RPS13 FBXO44 ZNF683 MAP3K20 NELL1 KCNN1 LLGL2 ZNF830 PDIK1L NUP98 RBMS3 COL23A1 FRAS1 MED4 SASH1 TCP11 MOB3C PEX19 UGT2B10 DIS3L2 ST8SIA1 OR10AG1 CST1 CCDC89 TTC27 MYO18B IZUMO1 TBC1D31 NCSTN GATA2 CMTM8 RBBP5 IMMP2L RPUSD3 ATF6B GRPEL2 DISP1 NAV2 CAPN9 ADGRL3 CD200R1 SLC40A1 NR5A2 OR8K5 CST2 RAB8A SLC24A4 GPATCH3 SERPINB5 SIGLEC16 ILKAP COPA FUT1
Column: gbb0013-0663-SD6.xls-gC_893_IPA_Ready_genes_S13-ENSEMBL_ID
Caption: Ingenuity Pathway Analysis results

Genes (808): OR8K5 RABEP2 UBTD1 AKIRIN2 GGT5 VPS4B USP12 KIAA1217 MCF2L2 AFAP1L1 UAP1 ST8SIA4 ASXL2 ARHGAP6 TRIM68 FLVCR2 TIMM17A FBXO44 KCNT2 CAB39L EPHB2 PTDSS1 UGT2B10 RORA PRDM5 PEX19 EYA1 ADARB2 USH2A SIM2 CERS2 SLC40A1 CACNG3 SLMAP GPR135 NAV2 DUSP16 NEU4 PLD1 GRM7 CFAP43 SNAPC3 MACROD2 LIX1 CCNG1 LRRC75A INPP5A MUC16 FRAS1 CERS3 NELL1 SHISA6 DNASE1 PRKCQ OTUD7A FHIT TMEM268 IFNGR2 MYO1E LGR6 ZNF862 MYO7B RBMS3 F2R RHOT2 ATP6V0E2 ZBBX ATF6B OR8U3 OTOGL ANKRD27 GPR161 ERICH6B GOLPH3L CTSC AFF3 RYR3 NBAS SH2B3 CAPN13 KRI1 TNFRSF10B RGS17 HBG2 CCSER1 VANGL2 OR5F1 TMEM44 VENTX PHACTR2 CYP2E1 OOSP2 FLT4 KNDC1 MAP3K20 TPO HDAC4 ZNF155 FAM78B TNRC6A PTPRT TMEM50B TRPV2 WDR27 SSBP2 GPC6 CDKAL1 BBS9 MTAP DBF4B CEP43 MOB1B FIG4 ZIC4 SLC12A1 GNG12 GOLM1 CD164 TTC39B SLCO1B3 DNAH7 WWC1 ACBD4 SKIC8 CLEC17A MALT1 TEAD1 HSPBAP1 PXK STK39 CXCL13 CAPG MRO OR8H3 PDGFC SLC2A14 SMIM8 TGFA FOS PPARD ALCAM ERFE PDIA5 DSTYK LHFPL4 SLC4A3 RHOC ANKRD2 KRT27 OR6A2 COPA RBBP9 OR51E1 SLC26A4 ARHGEF12 LY6G6F RPP14 CNR1 DNAH17 KCTD1 SLIT2 PTPRM GRPEL2 FBXL7 ANGPTL2 WDR47 GSDMB SPATA31D1 PRRT1 LRRC4B COL23A1 SLC6A6 MORN3 FPR2 RFFL FHDC1 NMUR1 CLPTM1 DMRTC2 GPR50 SLC49A4 ANK3 BLVRB TRAPPC10 POLR2B STK32B RPE65 AGL CCT5 SERPINB5 ZNF677 FCHSD2 RASIP1 OR4K13 PARP14 COL27A1 LLGL2 STUB1 DRD5 SAR1A TRIM6 LTBP1 KCTD8 WWC3 OSBPL8 SNX6 GABRD MPP3 ARHGAP28 MLLT3 PSIP1 OR10A5 SLC34A2 CDH4 HMGB4 CLEC3A IMMT LSR EPB41L4B NHLH1 LRRTM4 ST8SIA6 GRIP1 WWTR1 WRN TRIM23 CAPN6 TPD52 CCBE1 ST7L PEBP4 DPT ZAP70 LCK LRBA DNAJC28 PEA15 FAM111A CD79A DAB1 ZNF254 DLG2 LRRC30 STXBP6 POLE3 BTNL2 ZBTB24 CHIA TRPM1 TCERG1L ANXA7 UBQLN1 TTC5 DIS3L2 DCUN1D2 SLC31A2 LDB3 GPR176 OR8I2 ATXN7L1 AP1M2 SLC6A5 B4GALNT4 OR5W2 KDM4C PCDH15 CYP4F2 FGGY PDE8B ATP2A1 UBLCP1 CCT6B ALLC ABHD6 ANK1 PLAC1 FBXO6 HS3ST2 COBL CCDC175 CNTNAP5 HIVEP1 MYO18B SPNS1 ADTRP THSD7A MYOF PDE10A RMP64 CORO1C F10 IZUMO1 ST8SIA1 XYLT1 FGF14 FAXDC2 ANXA9 FKBP15 ANKS1B LAMB1 ST7 C16orf95 SSX2IP TYSND1 TNS3 USP37 IL17B SYTL2 OR5T2 SLC7A10 DNAH5 GIPC3 KCNE1 B3GNT6 KRTAP26-1 HDHD3 COL24A1 GABRG1 APOBEC1 STC2 LRRN3 NEK6 SIGLEC16 CNOT4 ALAD CCDC69 SSPN RPS14 C2CD4C MUC6 CCDC149 C6orf163 TMEM200C MTMR10 RGS9 TBC1D10A LIPF SMARCA4 PRICKLE2 SLC6A11 PCYOX1L CRYBG2 FAR2 FAM222A NOA1 DCLK2 JMJD8 GGTLC1 PLXNA2 UHRF1 GABRG2 CST1 MYO1D SBNO2 OR8H1 TMEM132B SH2D6 ZNF830 PPP2R2C CRTC3 ATP13A4 STOX2 PTPN13 MAMSTR HK2 PTPRG VPS13D MYO7A UBXN11 OR5T1 NLGN1 ASB10 BICDL2 LY6G6C OR8H2 VIL1 KRTAP10-3 SNX18 DSE LRRC7 ZNF664 FBXO27 GREB1 SYN3 CSF3 NUP98 TMEM239 RHBDL1 GFRA1 GLT6D1 ZFPM2 SCFD1 RAB8A SGCG LANCL2 SERPINB2 FRMD4A MRTFB KRT15 VRK3 DRC11L GPM6A RBMX CTDSP1 RPGRIP1 MMP25 CMTM8 PRL STMN2 NKX6-2 ATXN2 VWA7 SHISA3 PTCD3 LILRB3 L3HYPDH SLC4A10 TCP11 GLIS1 SGK3 C2 KCNIP1 COMT RBBP5 TSHR RHEX SLF1 HCFC1R1 SLC22A4 TLCD5 IL12B FSTL5 CIDEC OR51D1 TMEM132D ZCCHC4 CDH13 OR8J3 FTO GPX4 SYNGR1 PLAC8 OR5AS1 SCFD2 SASH1 CPNE4 NLRP12 LMF1 SMIM7 CADM2 CD52 UROC1 DYNC2H1 LIN28A ADCY8 KCNB2 PPP1R9B ALDH7A1 NCSTN ZNF224 EHMT2 ABR ZBTB12 LAT TSPAN9 NLN MPIG6B ADCY10 HEPACAM2 DNAJC5B MEGF10 RARS2 SLC35F1 LYPD4 KHDRBS3 SLIT1 OR4L1 OR4K14 DPP6 EPCIP SCAPER SORCS2 KLF7 MED13L KIAA1671 VPS50 CLSTN2 C5orf22 OR52B6 PARVB ADAMTS17 ZNF485 FRMD6 ZNF292 CPAMD8 FAM187B CTTN CLIC5 TMPRSS15 DOCK4 ADGRL3 SCN3B TCF12 PDHB OR10AG1 SLC39A9 FGF21 HACE1 MOV10 WSCD1 BMF ACAA1 LILRB2 PMM2 COL9A1 SACS KRT12 CEACAM3 ST6GAL1 CD200R1L CDKN2D OPN4 ITM2A CAPN5 BMPR1B AK9 EPHB1 RPS19 SHC4 CAPZA1 PAG1 RNF150 FER CHSY3 C1orf162 ADAMTS2 OR8K1 DROSHA NR0B2 ZIC1 ATG4C ATP8B4 FAN1 AVPR1B OR2AG1 DDX6 LRRC19 PLCD3 OR10A2 RUFY3 LRP1B NR5A2 NEDD9 VRTN ALPL PNPLA5 ILKAP TNFRSF8 STAC AGPS CPA4 KCNMA1 TBC1D31 LINGO2 HEXIM2 GRIP2 C16orf90 CCDC148 C6orf118 GYPC MBP RPS13 DYNC1I1 ACSL1 HLA-DRA NFYB ANKRD11 IMMP2L DDAH2 ABCA12 TRPV4 RPUSD3 OR5I1 GLI3 KRTAP13-2 GATA2 KIF26B SOX11 CCDC91 BSPRY ATP1B3 IL31RA THOC6 ZNF284 TFDP2 MOB3C FPR1 DCC TSPAN5 PARD6G KRT28 GRIN2A PDE4D RAC2 GNG7 FBXO2 CST2 CSRNP3 KRTAP27-1 EXT1 ARHGEF10 TTLL3 HTR4 PCNX2 RNPEP ZDHHC17 THSD7B UGT1A6 MCF2L GPATCH3 NELFE REEP1 SSR1 FAM110D BBS10 GTPBP8 PPIL6 ASB5 CAPN9 WWOX TMTC2 IL1RAPL1 IFNW1 CHD2 DSCAM EPB41 GRAMD1B MKNK1 RPS26 ERBB4 SLC22A5 SLC35F3 STOM SNURF AIFM2 MME ATP8A1 CCDC89 OR5T3 DNMBP KRT10 EML2 NIN PDIK1L PAX7 CFB RIT2 MICAL1 CD19 PIK3C2A PANK1 TNFRSF12A POU3F1 PAX9 CDK8 TMEM38A GSDME HIPK2 L3MBTL4 KCNC2 ATP2B2 DXO FAM135B ANK2 MAP2 RALGPS1 ANAPC4 KCNN1 ERC1 LRTM1 ERH RPTOR IMPG1 CHST13 ITSN1 RECK SLC25A21 SETDB1 CCNH ADNP2 GRSF1 SLC24A4 NALCN FUT1 MPRIP GABRR2 SYNJ2 WDR90 INSYN2B LHFPL3 TNXB UBE2T POLR1A GPRIN3 OR8J1 OR2D2 CLDN8 GSDMA KIF13B LRRC32 SLC7A5 SYNJ1 SV2B KRT20 DCAF6 SLC35A1 ADCY5 ITM2C ZNF365 ZNF383 KMT2A DOCK2 WHR1 CST4 ZNF683 CNTN5 ZC3H6 OR5J2 NYAP2 SEMA3A EFCAB8 ZNF473 TMCC2 ZNF491 AGPAT1 CSMD2 DCAF8 JKAMP CLIC1 IL20 GXYLT2 PLEKHS1 NFASC TSPEAR WNT2B FSTL4 PTHLH CCDC12 DISP1 ZMIZ1 C2CD4B TTC27 ABTB2 PRKCA RUVBL1 WDPCP ARHGAP15 KAZN SLC35H1 ADGRA1 SUMF1 G2E3 ADGRF4 SLC9D1 MPC2 MTOR SAMD9L ARHGEF1 KIF12 EPHA3 OR10A4 ORMDL3 ZNF83 KLHL36 GJB7 ZFHX3 PLXND1 ZNF608 KRTAP10-2 CCDC43 AHRR CASQ1 SKIC2 CNTN4 OR8K3 CD93 MAPRE1 PJA2 METTL22 OR8U1 ART1 IDNK TSBP1 HMSD MN1 CD200R1 MEIOC RASGEF1C SMPD2 SUPT16H PSD3 TOX ICA1 HTR1E MUC15 HEXIM1 ARRDC2 CFAP206
Column: gbb0013-0663-SD6.xls-gC_893_IPA_Ready_genes_S13-Gene_Symbol
Caption: Ingenuity Pathway Analysis results

Genes (217): SLC25A21 ELF5 BCL9 TCP11L2 ESRP1 WNT5B PPA1 CNTN5 SGK1 CACHD1 NTM LRCH1 SPSB4 ABR WIPF1 NFIB COL13A1 RIN2 ITGAE FHIT CDH12 CARD10 COL24A1 AFF1 CLSTN2 FSHR GPC5 FAM185A IL1RAPL2 PCSK6 SCHIP1 ETV1 KCMF1 RGS3 SALL4 DNM3 PABPC3 SGSM2 CLEC16A SYNDIG1L SORBS1 ATF7 BMF FRMPD4 SIM2 CGNL1 HKDC1 SDCCAG8 ST6GALNAC3 MEGF11 COL23A1 RNF150 ANO4 CCDC146 TFF3 PAX7 PRSS55 FRMD4A UST MTHFD1L PSEN1 BPIFC TTC29 RORA RBFOX1 ABTB3 CCND2 KCNMA1 MT4 TRHDE FBLN1 KIF25 SNTG2 VSTM2A EGFR ATP8B4 ALLC HELT RNF157 KIF26B MICAL2 KCNIP4 TAF3 WDR75 CCL20 NID2 KCTD16 UNC93A COL6A3 RIPOR2 FAM76B INSR RASA3 NALF1 ATXN10 ADARB2 LHFPL4 NLGN1 ELAPOR1 CIRSR CNTN2 HDAC9 PCED1B PLPPR1 NDRG4 ITPR3 LRRTM4 SERPINA5 RAPGEF2 KCND3 ACOX3 SORBS2 ITSN1 LPP SLC2A13 KIF1A BBX CCDC60 ZMAT4 FRAS1 PCSK5 NDUFS4 DYSF LRRC7 ITIH5 WDFY2 MIDEAS SLC35F3 SLIT3 MYBPC1 ABCC12 CYP19A1 SVOPL OTOG CADM2 PGRMC2 FAM107A AGXT MTSS1 NUCB2 ADRB1 ZMIZ1 SORCS3 BCL2 ANXA13 BSND ALOX5AP UPF2 THSD4 SEMA5A MTUS2 DISC1 NFIC MCF2L2 TBC1D22A PRKCE AK5 CLMN UGCG TMEM132D GTF2I MDGA2 CYP26B1 GALNT10 UBE2E3 UBR3 CTNNA3 CYP46A1 PTPRD ALK KCNH7 ERBB4 FGF20 CDH23 SPG11 ERC1 C10orf120 CNTN6 DNAH17 CNTNAP2 CACNB2 MLLT3 ATP8A2 SGCZ NPAS3 ATP8A1 KLF5 NINL AKT3 SCIN EIF5A2 SYN3 SLC12A3 GOLM2 TLE1 FMN1 AGR2 TPD52 ACOT13 PBX1 INSC BEST3 KDM4C CTNNA2 NCALD PNPLA6 CDH13 DPP10 SULF2 SLC9A9 AMPH ZNF618 AQR SDC3 MAGI2 GRID1 ZNF488
Column: gbb0013-0663-SD4.xls-gF_Top_1000_SNPs_in_NCNG_S1-Unnamed_10
Caption: Results of single-marker analyses

Genes (204): ZMIZ1 SYNJ2 CLUL1 LIN28A PGR MED13L MECOM OLFM1 GRID2 HTR4 PTPRE CDH13 PRKG1 CFAP299 PREX2 MSR1 ZNF254 KAZN STAC PRDM16 KIAA1671 ELOVL4 SV2B MUC16 MN1 EYA1 ZNF500 FSTL5 DCLK1 NBAS KCNE1 FOXD3 CST4 ESRRG GRAMD1B ATXN7L1 NAT1 CDK14 RESP18 NAV2 DYNC1I1 SCFD2 LPP ATP13A4 APP ASTN2 SKIC8 ZNF385B FSTL4 NKAIN2 ATP2B2 TMEM181 NXPH1 PHACTR2 BMPR1B ICA1 HECW1 RORB LYRM4 THSD7B KRT28 NCKAP5 SEMA3A KIF12 LRRTM4 ERC1 KIF14 PLCXD3 PTPRD STAG1 CTNND2 LRRC4B VWC2 PAG1 GPC5 L3MBTL4 CSRNP3 HS3ST2 ANK1 ABR TTC39B IK TPST1 FAM135B XKR3 BCAS3 CNTNAP2 BBS9 CMTM8 SLC6A5 STXBP6 NR1H4 NKX6-1 KDM4C INSIG1 DNAH7 PIK3CG FHIT SHISA6 CNTN4 RYR3 CLIC5 CACNA1H DOCK4 OSBPL3 TGFA PLCG2 GK3 TSHZ2 DPT ADGRL4 CCDC141 SSBP2 ARHGEF10 PEBP4 ADGRG5 CYP2E1 ERBB4 TAFA1 EPHB1 RECK NPAS3 GNG12 KIAA1217 SLC15A1 WHRN MYOM3 ALPL NELL1 CPAMD8 GRM7 COL24A1 TNS3 DAB2IP COL27A1 PDIA5 WDPCP DLG2 MYO10 MME LRRC30 ST8SIA6 SCN2A NFASC ADCY8 SKI NXN MTAP PGCKA1 HACE1 TNFRSF8 ERG MCF2L2 MYO18B CNTNAP5 DNAH5 PCNX2 WWC1 NLN OR4N2 VRTN FTO LRP1B GRIP2 SPOCK1 LIN28B TSPAN5 C20orf203 ITPR1 ALCAM TCERG1L OR7A10 ZNF483 COLGALT1 LRMDA EHBP1 CLEC3A PRDM5 ALLC ANOS1 TSPAN9 PPP2R2C RNF150 RORA ETV1 WWOX PRKAR2B IL1RAPL1 PPM1H SLC24A4 EXT1 ST7 JAKMIP2 XYLT1 MGMT CLSTN2 HMGXB3 CST2 DGKB THRB FBXL7 NYAP2 CLASP1 KHDRBS3
Column: gbb0013-0663-SD4.xls-gC_Top_1000_SNPs_in_NCNG_S2-Unnamed_10
Caption: Results of single-marker analyses

Genes (175): CNOT4 CHRNA7 KDM4C SHISA3 RGS7 FBLN1 NLRP5 KCMF1 TESC SLC16A12 XYLT1 ABTB2 DMXL2 SLC23A2 BRINP2 LHFPL4 PDE4D NKX2-5 GLRA3 BCL11A WDR86 MSRA DPP4 TRHDE KCNB2 GLCCI1 CSRNP1 SNX29 MEIOC VAV3 PCED1B CARMIL1 MC2R OTOG MGMT SYN3 CTNND2 CDH13 IL20RB FBXO16 CNTNAP2 LRP1 CLNK NKAIN3 KAT2B FRMD4A PMFBP1 LRGUK RETREG1 TAPT1 PDZD2 PDILT RARB AGMO SP100 GMDS CNGB3 SYNE1 CNTN4 CHRNA9 SMAD6 ITGA8 DNAH17 POTEA ZMIZ1 CAMKMT SPTLC2 MEGF11 MOB3B MEIS2 COL24A1 PLB1 APBB2 SDK1 TXNDC5 DUSP16 ABHD17C SLC24A4 KCNK10 ADAMTS17 IFT54 ARID1B DOCK3 SERPINB9 SH3PXD2A ARID5B LRMDA ABCA13 MRPS28 JAM3 FTO RPS6KA2 GNAL PLA2G6 CCBE1 UMAD1 PATJ SVIL PPFIBP1 SLC35F5 BMP1 TNFSF9 CHST8 SLIT3 CACNA1I CHD9 ZPLD1 CEMIP NAV2 CPNE8 AFAP1L2 FHIT HYCC1 CCL24 GDA MAD1L1 DGKH TMEM86A RGS22 GGT5 PRR5 TRPV1 MAP2K6 TPD52 ARHGAP15 MCUR1 NCALD PTPRM SNCA NDRG4 CDON ASTN2 SORBS2 RORA ZNF488 ATP8B4 DDX60L KCNJ6 PLIN2 FABP6 SP140L RASSF2 SPOCK3 TCP11L2 CADM2 GRM7 DTNB THSD4 NALCN ACVR1C CUBN PLEKHM3 CMIP CHN2 DGKB EIF5A2 ENPP1 SGCZ HHAT PABPC3 CELF2 TLL1 LDB2 STON1 QTGAL PRKG1 SFMBT2 CRHR2 ANKS1B LIPA DLG2 ZDHHC14 WWOX MAPK8 DNAH9
Column: gbb0013-0663-SD4.xls-gF_816_replicated_SNPs_S3-Unnamed_22
Caption: Results of single-marker analyses

Genes (192): CHD2 ST8SIA4 RIT2 GYPC DISP1 KIF13B GLT6D1 LMF1 MN1 PNPLA5 PDE8B DAB1 TGFA CCDC149 SLC35F3 B4GALNT4 DOCK4 TBC1D31 ABR ZNF365 C6orf118 RYR3 CADM2 CYP4F2 ABTB2 GRM7 KIF26B KCTD1 PSD3 PAX7 CCDC148 GABRD DCC CDKAL1 ITM2C CFAP43 CTSC TOX SNX18 KCNMA1 AFAP1L1 ABCA12 CPNE4 TEAD1 C2CD4B USH2A CCSER1 GPC6 TMTC2 MRPS28 DLG2 RASGEF1C TCERG1L FRMD4A L3MBTL4 GABRG2 TMEM132D SCAPER COL9A1 SUMF1 SYNGR1 KCNIP1 NAV2 SLC35H1 GPRIN3 NELL1 TSHR STK39 CNTN4 ST8SIA1 SLC35F1 MBP SYN3 GLIS1 ITSN1 GFRA1 GLI3 TMEM44 TMEM132B KCNB2 TNFRSF13B LRRC30 ARHGAP15 FHIT WDR27 AKIRIN2 SHC4 IMPG1 FLT4 CDH13 ATG4C SLC7A10 WWOX CNTN5 PTPRM PRICKLE2 RTN1 CD93 MYO7A AFF3 GGT5 TTC39B VANGL2 ATP8B4 TNRC6A ADGRF4 PTPRG OSBPL8 CXCL13 CNOT4 ANAPC4 OTUD7A FHDC1 KCTD8 ATP8A1 TMEM268 FGF14 TCF12 RBMS3 PEBP4 FCHSD2 MUC5B PRL DCLK2 TTC27 USP12 ZFPM2 MAP3K20 SLMAP PTHLH MYO7B CDH4 TMEM200C MEGF10 SLC12A1 ANKS1B CCDC91 WRN ADAMTS2 COL23A1 GPR161 NALCN LRP1B ADGRL3 COBL FGGY TTC5 SLC40A1 NEDD9 MRO PCDH15 DSE KLF7 VRTN GRIN2A MYO18B DIS3L2 CCDC12 THSD7B STK32B HIVEP1 CSRNP3 CCBE1 MAGI1 EPHA3 ANKRD11 NLGN1 DNAH17 PRKCA WWTR1 DSCAM COL19A1 LINGO2 CDK8 METTL22 MYOF SORCS2 DPP6 ADARB2 LTBP1 MACROD2 CAPN13 MLLT3 SLC25A21 PDE4D KCNT2 FAR2 KCNC2 SOX11 ZFHX3 RORA PDE10A
Column: gbb0013-0663-SD4.xls-gC_884_replicated_SNPs_S4-Unnamed_22
Caption: Results of single-marker analyses

Paper: PMC4261989 (part 3 of 3)
